Paper: PMC9531268
Source: Rummagene, which extracts columns of genes from supplementary tables. Genes are given as human symbols even where the study used another organism, and not in the table's order.

Column: fimmu-13-982812.nxml--Gene_markers
Caption: more reliable results by complement of two databases. As shown in Table 1 , **2**  Correlation analyses between FOXP1, FOXP2, FOXP3, FOXP4 and relate genes and markers of immune cells in GEPIACD8ACD8BCD3DCD3ECD2CD19CD79ACD86CD115(CSF1R)CCL2CD68IL10INOS(NOS2)IRF5COX2(PTGS2)CD163VSIG4MS4A4ACD66b(CEACAM8)CD11b(ITGAM)CCR7KIR2DL1KIR2DL3KIR2DL4KIR3DL1KIR3DL2KIR3DL3KIR2DS4HLA-DPB1HLA-DQB1HLA-DRAHLA-DPA1BDCA-1(CD1C)BDCA-4(NRP1)CD11c(ITGAX)T-bet(TBX21)STAT4STAT1IFNGTNFGATA3STAT6STAT5AIL13BCL6IL21STAT3IL17AFOXP3CCR8STAT5BTGFβ(TGFB1)PD-1(PDCD1)PDL-1(CD272)CTLA4LAG3TIM-3(HAVCR2)GZMB
Genes (45): BCL6, CCL2, CCR7, CCR8, CD163, CD19, CD2, CD3D, CD3E, CD68, CD79A, CD86, CD8A, CD8B, CTLA4, FOXP3, GATA3, GZMB, HLA-DPA1, HLA-DPB1, HLA-DQB1, HLA-DRA, IFNG, IL10, IL13, IL17A, IL21, IRF5, KIR2DL1, KIR2DL3, KIR2DL4, KIR2DS4, KIR3DL1, KIR3DL2, KIR3DL3, LAG3, MS4A4A, STAT1, STAT3, STAT4, STAT5A, STAT5B, STAT6, TNF, VSIG4
